Gene lists read by software from the paper's tables and supplementary files (Rummagene). Names were converted to human gene symbols, whatever the organism studied; row order is not kept.

Genes (34): MAD1L1, TSNARE1, AS3MT, FKBP5, CACNB2, CDO1, DVL3, TRANK1, TENM4, ITIH3, HIVEP3, ZNF804A, SLCO6A1, DHH, LRFN5, FTCDNL1, DBH, SLC6A4, TTC8, AKT3, ZEB2, BDNF, SMG6, ANK3, DSCAM, ZCCHC14, MAU2, TRPS1, SNX19, PARP15, NGEF, CACNA1C, SYNE1, QPCT
Column: pone.0115135.s005.xlsx-Sheet1-Unnamed_3
Caption: as main effects on the depressive state (Table 2; full results are shown in **S3 Table**)  Association analysis of all models including SNPs as main effect and GxE interaction on depressive state. abbreviations: Chr: chromosome, BP: base position, gene: closest gene +/−100 kb, A1: minor allele based on total sample, A2: alternative allele, NMISS: number of non missing subjects, ADD: additive model, SLE: stressful life event, OR: odds ratio.(XLSX)  Click here for additional data file

Genes (40): DHH, KIAA1217, QPCT, ZCCHC14, ANK3, DBH, TENM4, ERO1B, SLCO6A1, AS3MT, CUL9, ITIH3, ZEB2, LRFN5, FKBP5, AKT3, MAU2, FTCDNL1, TTC8, CDO1, CACNB2, PARP15, HLA-DRA, CACNA1C, NGEF, TRPS1, MTRFR, SNX19, TRANK1, ZNF804A, DVL3, TSNARE1, SDCCAG8, SYNE1, MAD1L1, DSCAM, BDNF, HIVEP3, SMG6, SLC6A4
Column: pone.0115135.s003.xlsx-Sheet1-Unnamed_2
Caption: We listed a total of 63 SNPs/variants in this study (**S1 Table**)  SNP information. abbreviations: Chr: chromosome, gene: closest gene +/−100 kb, A1: minor allele based on total sample, A2: alternative allele.(XLSX)  Click here for additional data file

Paper: PMC4269417
